Paper: PMC9561429
Source: Rummagene, which extracts columns of genes from supplementary tables. Genes are given as human symbols even where the study used another organism, and not in the table's order.

Column: fimmu-13-1010893.nxml--Complement_component
Caption: have been implicated in the development of diseases associated with increased oxidative stress ( **Table 1**)  Plasma proteins recognizing OSEs and their reported biological effectsNatural antibodiesCRPPTX3C1qC3aCFHFHR-1FHR-3FHR-5
Genes (7): CFHR3, CFH, PTX3, C3, CFHR5, CRP, CFHR1
